Paper: PMC9175488
Source: Rummagene, which extracts columns of genes from supplementary tables. Genes are given as human symbols even where the study used another organism, and not in the table's order.

Column: 12906_2022_Article_3622.nxml--Gene
Caption: drug treatment for gout. Subsequently, the result showed that gout share 19 targets with **2**  Information regarding gout-related targets of Simiao PowderPTGS1PPARGRELABCL2IL6ACHEPRKCAPON1AKR1B1VEGFAPLAUNFKBIACYP3A4SELEVCAM1MGAMNFE2L2AHRCRP
Genes (19): ACHE AHR AKR1B1 BCL2 CRP CYP3A4 IL6 MGAM NFE2L2 NFKBIA PLAU PON1 PPARG PRKCA PTGS1 RELA SELE VCAM1 VEGFA
